Paper: PMC5491520
Gene lists read by software from the paper's tables and supplementary files (Rummagene). Names were converted to human gene symbols, whatever the organism studied; row order is not kept.

Column: 41598_2017_3054_MOESM1_ESM.xlsx-Supplementary_Table_1-Gene_Symbol
Caption: We focused on six tiers of genes (Methods and Supplementary Table **1**)  Supplementary Tables
Genes (113): ACADVL, ADIPOQ, ADIPOR1, ADRA1B, ADRB3, AGRP, ALMS1, ANGPTL6, ANKRD26, APOC3, AQP7, ASIP, ATXN2, BBS1, BBS10, BBS12, BBS2, BBS4, BBS5, BBS7, BBS9, BDNF, BRS3, BSX, CAV3, CD36, CDKN1A, CDKN1B, CLOCK, CORIN, CPE, CRTC1, DDI2, DGAT1, ESR1, FABP4, FEN1, FSHR, GABRB3, GHR, GNAS, GPM6A, GPR12, GPR37, GPR45, GRM8, GUCY2C, HDC, HRH1, HRH3, HTR2C, ICAM1, IL6, IL6R, INPP5E, IRS2, KCNJ11, KCNJ5, KDM3A, KSR2, LEP, LEPR, LHB, LIPE, LPIN1, MC3R, MC4R, MMP11, MRAP2, NCOA1, NEIL1, NHLH2, NMU, NPB, NPBWR1, NPY1R, NPY5R, NTRK2, NTSR1, OTP, OXTR, PAM, PCSK1, PEG3, PHF6, PLSCR1, PLSCR3, POMC, PPP1R3A, PPY, PRKCI, PRKCQ, PRLH, PRLHR, PTGER3, RAB23, RAI1, ROCK1, SDCCAG8, SH2B1, SIM1, SIRT1, SIRT3, SIRT6, STAT5B, TBX3, THRA, TLR5, TNF, TUB, TULP1, VPS13B, WDTC1

Column: 41598_2017_3054_MOESM1_ESM.xlsx-Supplementary_Table_2-Unnamed_8
Caption: We focused on six tiers of genes (Methods and Supplementary Table **1**)  Supplementary Tables
Genes (24): ALMS1, BBS1, BBS10, BBS12, BBS2, BBS4, BBS5, BBS7, BBS9, BDNF, GNAS, INPP5E, LEP, LEPR, MC4R, NTRK2, PCSK1, POMC, RAB23, SDCCAG8, SH2B1, SIM1, TBX3, THRA

Column: 41598_2017_3054_MOESM1_ESM.xlsx-Supplementary_Table_5-Obesity_and_Delay_Genes
Caption: We focused on six tiers of genes (Methods and Supplementary Table **1**)  Supplementary Tables
Genes (26): ALMS1, ARL6, BBS1, BBS10, BBS12, BBS2, BBS4, BBS5, BBS7, BBS9, BDNF, CEP290, GNAS, INPP5E, MKKS, MKS1, NTRK2, PHF6, RAB23, SDCCAG8, SIM1, TBX3, THRA, TRIM32, TTC8, VPS13B

Column: 41598_2017_3054_MOESM1_ESM.xlsx-Supplementary_Table_6-LoF_Mice_Genes
Caption: We focused on six tiers of genes (Methods and Supplementary Table **1**)  Supplementary Tables
Genes (47): ADIPOQ, ADIPOR1, ADRB3, ANGPTL6, ANKRD26, APOC3, AQP7, ATXN2, BRS3, BSX, CLOCK, CORIN, CPE, CRTC1, DDI2, ESR1, FABP4, FEN1, FSHR, GHR, GPM6A, GPR12, GPR45, GRM8, GUCY2C, HDC, HRH1, HTR2C, ICAM1, IL6, IL6R, KSR2, MRAP2, NCOA1, NEIL1, NPBWR1, NTSR1, OTP, OXTR, PAM, PEG3, PRLHR, PTGER3, RAI1, SIRT1, TLR5, TUB

Column: 41598_2017_3054_MOESM1_ESM.xlsx-Supplementary_Table_7-GoF_Mice_Genes
Caption: We focused on six tiers of genes (Methods and Supplementary Table **1**)  Supplementary Tables
Genes (5): AGRP, DGAT1, LIPE, LPIN1, WDTC1

Column: 41598_2017_3054_MOESM1_ESM.xlsx-Supplementary_Table_8-Anorectic_Molecules_Genes
Caption: We focused on six tiers of genes (Methods and Supplementary Table **1**)  Supplementary Tables
Genes (7): GABRB3, NMU, NPY1R, NPY5R, PPY, PRLH, TNF

Column: 41598_2017_3054_MOESM1_ESM.xlsx-Supplementary_Table_9-Complex_Metabolic_Effects_Genes
Caption: We focused on six tiers of genes (Methods and Supplementary Table **1**)  Supplementary Tables
Genes (24): ACADVL, ADRA1B, ASIP, CAV3, CD36, CDKN1A, CDKN1B, GPR37, KCNJ11, KCNJ5, KDM3A, LHB, MC3R, MMP11, PLSCR1, PLSCR3, PPP1R3A, PRKCI, PRKCQ, ROCK1, SIRT3, SIRT6, STAT5B, TULP1
